Gene lists read by software from the paper's tables and supplementary files (Rummagene). Names were converted to human gene symbols, whatever the organism studied; row order is not kept.

Genes (5): ECM1 EREG IL1B MMP3 VEGFA
Column: 1756-8935-6-21-S2.doc-0-Unnamed_0
Caption: as transcriptional readouts of their effects. Hierarchical clustering of targets significantly altered by HP1γ (5**2**)  Additional file 2: Table S1q-PCR array validation of Affymetrix Human Gene 1.0 ST microarray  Click here for file

Paper: PMC3707784
